Gene lists read by software from the paper's tables and supplementary files (Rummagene). Names were converted to human gene symbols, whatever the organism studied; row order is not kept.

Genes (5): TBCA TBCB TBCC TBCD TBCE
Column: v1.xml-Table_7-Human_Counterpart

Paper: PMC13807174
